Paper: PMC4919535
Gene lists read by software from the paper's tables and supplementary files (Rummagene). Names were converted to human gene symbols, whatever the organism studied; row order is not kept.

Column: main.nxml--Genes_Factors
Caption: isolated event nor does it appear to have a direct link with carcinogen exposure (**Table 2**)  Genes and factors correlated with changes in CDKN2AHPVEGFRKRAShMLH1 (human mutL homolog 1)SETDB1NRASSNF5
Genes (5): EGFR, KRAS, NRAS, SETDB1, SMARCB1
